Paper: PMC11222650
Source: Rummagene, which extracts columns of genes from supplementary tables. Genes are given as human symbols even where the study used another organism, and not in the table's order.

Column: fcell-12-1412268.nxml-TABLE_1-RBPs
Genes (6): CPEB4, KHDRBS1, QKI, PUM2, PUM1, SAMD4A

Column: fcell-12-1412268.nxml-TABLE_2-RBPs
Genes (11): CPEB3, RPS27L, RPS29, TDRD6, TERT, PUM2, NXT2, RBM3, RBM34, RBM10, EIF4E3
